Paper: PMC2891991
Source: Rummagene, which extracts columns of genes from supplementary tables. Genes are given as human symbols even where the study used another organism, and not in the table's order.

Column: pone.0010964.s001.doc-0-GeneName
Caption: 73 down-regulated genes in the stromal SP versus the complete stromal compartment (Fig. 2A, **Table S1**)  List of genes up- and down- regulated in epithelial and stromal SP versus complete epithelial and stromal cell fractions.(0.46 MB DOC)  Click here for additional data file
Genes (334): ACBD4, ACBD7, ACSL5, ADAMTS8, ADM, AGGF1, AIF1, AKAP13, ALAD, ALOX5AP, ALPL, ANGPTL4, ANK3, ANKDD1A, ANXA1, APOL6, ARC, AREG, ARHGAP26, ARHGAP9, ARHGDIB, ARHGEF25, ARL4D, ASB16, ASPA, ASPM, ASRGL1, ATF3, ATN1, ATP1A3, ATP1A4, BAG3, BAMBI, BBC3, BCAS4, BCL2A1, BCL6, BEX2, BHLHE40, BLZF1, BRD3, C3AR1, CACNA1E, CACNG5, CARD9, CCDC24, CCDC93, CCL3, CCL3L3, CCL4, CCL5, CCN1, CD247, CD300A, CD48, CD69, CD83, CD86, CD96, CDKAL1, CDKN1A, CIMIP1, CIRBP, CKM, CLCN5, CLEC2B, CMIP, COTL1, COX11, COXFA4L3, CSF2, CSRNP1, CXCL1, CXCL10, CXCL14, CXCL2, CXCL8, CYB561, CYFIP2, CYP2J2, CYP4F2, CYTIP, DDR1, DEDD2, DGKE, DKK2, DLG2, DNAJA1, DNAJB1, DNAJB4, DNAJC4, DNM1, DOCK8, DRAXIN, DUSP2, DUSP5, EEF2, EGR2, EGR3, EGR4, ELL2, EPB41L4B, ERN1, EYA2, FEM1C, FGR, FOXC1, FOXD2, FOXE1, FRA10AC1, FRMD4A, FXYD5, G0S2, GADD45A, GARIN5B, GATA3, GBP5, GBP6, GDF15, GEM, GJB1, GLMN, GPR183, GPR68, GPR78, GZF1, GZMA, GZMB, GZMH, H1-0, H1-1, HAGHL, HBA2, HBB, HBD, HBEGF, HCLS1, HCST, HES1, HGD, HLA-DPB1, HLA-DRB5, HNRNPA3, HNRNPLL, HOXB6, HS6ST3, HSD17B1, HSD17B2, HSPA1A, HSPA6, HSPH1, ICAM1, ID2, IER3, IER5, IFNG, IFRD1, IL18RAP, IL1B, IL23A, IL2RB, IL4I1, IL6, IL7R, ING1, INHBA, INSIG1, IRAG2, IRF1, IRX5, ITGAX, JAK3, KCNK13, KIFC1, KLF6, KLRB1, KLRC1, KRT34, KRT86, LAT2, LCP1, LIF, LMNB1, LRRC2, LTB, MAFF, MAP1LC3B, MAP3K8, MAPK13, MMP1, MMP3, MPHOSPH8, MYCN, NALF2, NAMPT, NEUROG1, NEUROG3, NKX1-2, NPBWR1, NR4A1, NR4A3, NUAK2, OLIG1, OR2C3, PCDHB6, PCSK1N, PCSK6, PDAP1, PDE4B, PFDN6, PFKL, PHLDA2, PIGR, PIP5K1C, PKIB, PLK2, PLK3, PMAIP1, POLR2J2, POU3F3, PPID, PPP1R15A, PPP1R2, PRKAB1, PRPF19, PRR15, PSORS1C2, PSPH, PTGER4, PTPRC, PTX3, R3HDM2, RAC2, RELB, RELT, RGR, RGS1, RGS16, RGS2, RHBDL1, RHEX, RND3, RNF125, RRAD, SAMSN1, SCGB1D1, SCGB1D2, SCGB2A1, SERPINA5, SERPINB2, SERPINE1, SERTAD1, SH2D1B, SLA, SLC27A1, SLC2A14, SLC2A3, SLC34A2, SLC38A1, SLC39A7, SLC3A1, SLC4A1, SLC5A9, SLC60A2, SLC7A11, SLPI, SMARCD2, SNAI1, SOD2, SOX17, SOX8, SP5, SPHK1, SPOCK2, SPPL2B, SREBF2, ST3GAL4, ST6GALNAC1, STC2, STK17A, STRIP2, SYN1, SYNE1, SYNGR2, SYNPO, TAF1A, TAF5L, TAFA4, TAGAP, TBX21, TGFBI, THBS1, TLR9, TMEFF2, TMEM101, TMEM119, TMEM217, TNF, TNFAIP3, TNFRSF12A, TNXB, TPD52L1, TPX2, TRAF3IP3, TRAP1, TRIB1, TRIM35, TRPV2, TUBA4A, TUBB3, TUFT1, TYROBP, UCN2, UGT2B7, UPP1, VWF, VXN, WFDC2, XCL1, XCL2, XKR6, YAP1, ZAP70, ZC3H12A, ZCCHC2, ZEB2, ZFYVE9, ZNF2, ZNF552, ZNF575, ZNF683, ZNF713, ZNF830, ZSCAN10
